Paper: PMC12570331
Source: Rummagene, which extracts columns of genes from supplementary tables. Genes are given as human symbols even where the study used another organism, and not in the table's order.

Column: mmc1.pdf-10-Target; mmc2.pdf-23-Target
Genes (17): B3GAT1, CCR7, CD19, CD27, CD28, CD38, CD4, CD44, CD69, IL7R, KLRG1, SDHA, SELL, SLC1A5, SLC2A1, TFRC, TNFRSF9
